Paper: PMC11520847
Source: Rummagene, which extracts columns of genes from supplementary tables. Genes are given as human symbols even where the study used another organism, and not in the table's order.

Column: 12967_2024_5782_MOESM1_ESM.xlsx-TableS2-Unnamed_1
Genes (1980): A1BG AAMDC AARSD1 ABCA2 ABHD14B ABL1 ABO ACAA1 ACADM ACADSB ACAN ACE ACHE ACOT13 ACOX1 ACP1 ACP5 ACP6 ACRBP ACRV1 ACTA2 ACVRL1 ACY1 ACY3 ACYP1 ADA ADA2 ADAM12 ADAM15 ADAM22 ADAM23 ADAM8 ADAM9 ADAMTS1 ADAMTS13 ADAMTS15 ADAMTS16 ADAMTS4 ADAMTS8 ADAMTSL2 ADAMTSL4 ADAMTSL5 ADD1 ADGRB3 ADGRD1 ADGRE1 ADGRE2 ADGRE5 ADGRG1 ADH1B ADH4 ADIPOQ ADM AFAP1 AFM AFP AGER AGR2 AGRN AGRP AGT AGXT AHCY AHNAK AHNAK2 AHSG AHSP AIF1 AIF1L AK2 AKAP12 AKR1B1 AKR1C4 AKR7L AKT3 ALCAM ALDH1A1 ALDH3A1 ALDH5A1 ALPP AMBN AMBP AMFR AMIGO1 AMIGO2 AMN AMOTL2 AMPD3 AMY2A AMY2B ANG ANGPT1 ANGPT2 ANGPTL1 ANGPTL2 ANGPTL3 ANGPTL4 ANGPTL7 ANKMY2 ANKRD54 ANPEP ANXA10 ANXA11 ANXA2 ANXA3 ANXA4 ANXA5 AOC1 AOC3 AP1G2 AP3B1 APBB1IP APCS APOA1 APOA2 APOA4 APOBR APOC1 APOD APOE APOF APOH APOL1 APOM APP APPL2 APRT ARB2A AREG ARFIP1 ARG1 ARG2 ARHGAP25 ARHGAP45 ARHGEF10 ARHGEF5 ARL2BP ARSA ARSB ART3 ART5 ASAH1 ASAH2 ASGR1 ASGR2 ASPN ASPSCR1 ASRGL1 ATOX1 ATP5IF1 ATP6V1G2 ATRAID ATRN ATXN10 ATXN2L ATXN3 AXIN1 AXL AZU1 B3GNT7 B4GALT1 B4GAT1 BACC1 BACH1 BAG3 BAIAP2 BANK1 BCAM BCAN BCAT1 BCHE BCL2 BCL2L15 BCR BDNF BGLAP BID BIN2 BIRC2 BLMH BLNK BLVRB BMP10 BMP6 BMPER BNIP3L BOC BOLA1 BPIFA2 BPIFB1 BPIFB2 BRSK2 BSG BST1 BST2 BTC BTD BTN1A1 BTN2A1 BTN3A2 C19orf12 C1QA C1QL2 C1QTNF1 C1QTNF5 C1QTNF6 C1QTNF9 C1R C1RL C1S C1orf116 C1orf56 C2 C2CD2L C2orf69 C3 C4BPB C5 C6orf58 C7 C8B C9 CA1 CA11 CA12 CA13 CA14 CA2 CA3 CA4 CA5A CA6 CA9 CACNB3 CACYBP CALB1 CALCA CALCB CALCOCO1 CALCOCO2 CAMKK1 CANT1 CAPG CAPN3 CAPS CARHSP1 CASP1 CASP10 CASP3 CASP7 CASP8 CASP9 CAT CBLIF CBLN4 CBS CC2D1A CCDC134 CCDC50 CCDC80 CCER2 CCL11 CCL13 CCL14 CCL15 CCL16 CCL17 CCL18 CCL19 CCL2 CCL20 CCL21 CCL22 CCL23 CCL24 CCL25 CCL26 CCL27 CCL28 CCL3 CCL4 CCL5 CCL7 CCL8 CCN1 CCN2 CCN3 CCN4 CCN5 CCS CD101 CD109 CD14 CD163 CD164 CD164L2 CD177 CD1C CD2 CD200 CD200R1 CD207 CD209 CD22 CD226 CD244 CD248 CD27 CD274 CD276 CD28 CD2AP CD300A CD300C CD300E CD300LF CD300LG CD302 CD33 CD34 CD36 CD38 CD4 CD40 CD46 CD48 CD5 CD55 CD58 CD59 CD5L CD6 CD63 CD69 CD7 CD70 CD72 CD74 CD79B CD80 CD83 CD84 CD86 CD8A CDA CDC27 CDCP1 CDH1 CDH15 CDH17 CDH2 CDH23 CDH3 CDH5 CDH6 CDHR1 CDHR2 CDHR5 CDKN1A CDNF CDON CDSN CEACAM1 CEACAM16 CEACAM19 CEACAM20 CEACAM21 CEACAM5 CEACAM6 CEACAM8 CEBPB CELA2A CELA3A CELSR2 CEMIP2 CENPF CEP112 CEP152 CEP170 CEP20 CEP43 CEP85 CERT1 CES1 CES2 CES3 CETN3 CFB CFD CFH CFHR2 CFHR4 CFHR5 CFI CGA CGREF1 CHAC2 CHAD CHCHD10 CHCHD6 CHGA CHGB CHI3L1 CHIT1 CHL1 CHLSN CHMP1A CHMP6 CHRDL2 CIAPIN1 CILP CIT CKAP4 CLC CLEC10A CLEC11A CLEC12A CLEC14A CLEC1A CLEC1B CLEC3B CLEC4A CLEC4C CLEC4D CLEC4G CLEC4M CLEC5A CLEC6A CLEC7A CLGN CLIC5 CLIP2 CLMP CLPS CLSTN2 CLSTN3 CLU CLUL1 CMC1 CNDP1 CNP CNPY4 CNTN1 CNTN2 CNTN3 CNTN4 CNTN5 CNTNAP2 CNTNAP4 COCH COL15A1 COL18A1 COL1A1 COL24A1 COL28A1 COL2A1 COL3A1 COL4A1 COL5A1 COL6A3 COL9A1 COLEC12 COMMD1 COMP COMT COQ7 CPA1 CPA2 CPA4 CPB1 CPB2 CPE CPM CPOX CPPED1 CPQ CPVL CPXM1 CPXM2 CR1 CR2 CRACR2A CRADD CREG1 CRELD1 CRELD2 CRH CRHBP CRIM1 CRIP2 CRIPTO CRISP2 CRISP3 CRNN CRTAC1 CRTAM CRYBB1 CRYBB2 CRYGD CRYM CRYZL1 CSF1 CSF1R CSF2 CSF2RB CSF3 CSF3R CSPG4 CST1 CST3 CST5 CST6 CST7 CSTB CTBS CTF1 CTHRC1 CTRB1 CTRC CTRL CTSB CTSC CTSD CTSE CTSF CTSH CTSL CTSO CTSS CTSV CTSZ CWC15 CX3CL1 CXADR CXCL1 CXCL10 CXCL11 CXCL12 CXCL13 CXCL14 CXCL16 CXCL17 CXCL5 CXCL6 CXCL8 CXCL9 CYB5R2 CYTL1 DAG1 DAPK2 DAPP1 DARS1 DBH DBI DBN1 DBNL DCBLD2 DCC DCN DCTD DCTPP1 DCXR DDAH1 DDC DDHD2 DDI2 DDR1 DDT DECR1 DFFA DGCR6 DHRS4L2 DKK1 DKK3 DKK4 DKKL1 DLK1 DLL1 DMP1 DNAJA4 DNAJB1 DNAJB14 DNAJB6 DNAJC21 DNAJC6 DNER DNM1 DNMBP DNPEP DNPH1 DOC2B DOK2 DPEP1 DPEP2 DPP10 DPP4 DPP6 DPP7 DPT DPY30 DRAXIN DRC8 DSC2 DSCAM DSG2 DSG3 DSG4 DTD1 DTNB DTX3 DTYMK DUSP29 DXO DYNLT1 EBAG9 ECE1 ECHDC3 ECHS1 ECI2 ECM1 EDAR EDDM3B EDF1 EDIL3 EDN1 EFCAB14 EFEMP1 EFHD1 EFNA1 EFNA4 EGF EGFL7 EGFLAM EGFR EGLN1 EHBP1 EHD3 EIF2AK2 EIF2AK3 EIF4G3 EIF5 ELAC1 ELN ELOA ENAH ENDOU ENG ENO1 ENO2 ENO3 ENPEP ENPP2 ENPP5 ENPP6 ENPP7 ENSA ENTPD2 ENTPD5 ENTPD6 ENTR1 EPGN EPHA1 EPHA2 EPHA4 EPHB4 EPHB6 EPHX2 EPO EPPK1 EPS8L2 ERBB2 ERBB3 ERBB4 ERC2 EREG ERI1 ERMAP ERN1 ERP44 ESAM ESM1 ESYT2 EVI5 EXTL1 EZR F10 F11 F11R F12 F13B F2 F2R F3 F7 FABP1 FABP2 FABP3 FABP4 FABP5 FABP6 FABP9 FADD FAM13A FAM171B FAM20A FAM3B FAM3C FAM3D FAP FARSA FAS FASLG FBLN2 FBN2 FBP1 FCAMR FCAR FCER1A FCER2 FCGR2A FCGR2B FCGR3B FCN1 FCN2 FCRL1 FCRL2 FCRL3 FCRL5 FCRL6 FCRLB FDX1 FES FETUB FGA FGF2 FGF21 FGF23 FGF5 FGFBP1 FGFBP2 FGFBP3 FGFR2 FGFR4 FGL1 FGR FHIT FIS1 FKBP1B FKBP4 FKBP5 FKBP7 FKBPL FLRT2 FLT3 FLT3LG FLT4 FN1 FNDC1 FNTA FOLH1 FOLR1 FOLR2 FOLR3 FOXJ3 FOXO1 FRZB FSHB FST FSTL1 FSTL3 FTCD FUCA1 FUOM FURIN FUT8 FXN FXYD5 GAL GALNT10 GALNT2 GALNT3 GALNT5 GALNT7 GART GAS2 GAS6 GASK1A GBP1 GBP2 GBP4 GC GCHFR GCLM GCNT1 GDF15 GDNF GFAP GFER GFRA1 GFRA2 GFRAL GGACT GGCT GGH GGT1 GGT5 GHR GHRL GIMAP7 GIMAP8 GIP GIPC2 GIPC3 GIT1 GLB1 GLO1 GLRX GLRX5 GLT8D2 GM2A GMFG GMPR GMPR2 GNAS GNLY GNPDA1 GNPDA2 GOLGA3 GOLM2 GORASP2 GOT1 GP1BA GP1BB GP2 GP5 GP6 GPA33 GPC1 GPC5 GPD1 GPHA2 GPIHBP1 GPNMB GPR158 GPR15LG GPR37 GPRC5C GRAP2 GRHPR GRIK2 GRK5 GRN GRP GRPEL1 GSN GSR GSTA1 GSTA3 GSTM4 GSTP1 GSTT2B GUCA2A GUSB GZMA GZMB GZMH HADH HAGH HAVCR1 HAVCR2 HBEGF HBQ1 HBZ HCLS1 HDDC2 HDGF HDGFL2 HEBP1 HEG1 HEPACAM2 HEXIM1 HGF HGFAC HIP1 HIP1R HLA-A HLA-DRA HLA-E HMBS HMCN2 HMOX1 HMOX2 HNMT HPCAL1 HPGDS HPSE HRC HRG HS1BP3 HS3ST3B1 HS6ST1 HSBP1 HSD17B14 HSDL2 HSPA1A HSPA2 HSPB1 HSPB6 HSPG2 HYAL1 HYOU1 ICAM1 ICAM2 ICAM3 ICAM4 ICAM5 ICOSLG IDI2 IDO1 IDUA IFI30 IFIT3 IFNAR1 IFNG IFNGR1 IFNGR2 IFNL1 IFNLR1 IGDCC4 IGF1R IGF2R IGFBP1 IGFBP2 IGFBP3 IGFBP4 IGFBP6 IGFBP7 IGFBPL1 IGHMBP2 IGSF21 IGSF3 IGSF8 IGSF9 IL10 IL10RA IL10RB IL12B IL12RB1 IL15 IL15RA IL16 IL17C IL17D IL17F IL17RA IL17RB IL18 IL18BP IL18R1 IL19 IL1R1 IL1R2 IL1RAP IL1RN IL20RB IL22 IL22RA1 IL2RA IL31RA IL32 IL33 IL33R IL34 IL36A IL36G IL36R IL4R IL5RA IL6R IL6ST IL7 IL7R IMMT IMPA1 ING1 INHBB INHBC INPP1 INPP5D INSL4 INSL5 INSR IPCEF1 IQGAP2 IRAK4 ISLR2 ISM1 IST1 ITGA11 ITGA2 ITGA5 ITGA6 ITGAL ITGAM ITGAV ITGB2 ITGB5 ITGB6 ITGB7 ITGBL1 ITIH1 ITIH3 ITIH4 ITIH5 ITPA ITPR1 JAM2 JAM3 JPT2 KAZALD1 KDR KEL KHK KIAA0319 KIF1C KIFBP KIR2DL2 KIR2DL3 KIR2DS4 KIR3DL1 KIR3DL2 KIRREL2 KIT KITLG KLB KLK1 KLK10 KLK11 KLK12 KLK13 KLK14 KLK15 KLK3 KLK4 KLK6 KLK7 KLK8 KLKB1 KLRB1 KLRD1 KLRF1 KLRK1 KRT18 KRT19 KRT5 KYAT1 KYNU LACRT LACTB2 LAG3 LAIR1 LAIR2 LAMA4 LAMB1 LAMP1 LAMP3 LAP3 LAT LAT2 LATS1 LAYN LBP LCAT LCN15 LCN2 LCP1 LDLR LDLRAP1 LECT2 LEFTY2 LEPR LGALS1 LGALS3 LGALS3BP LGALS4 LGALS8 LGALS9 LGMN LHB LHPP LIFR LILRA2 LILRA3 LILRA5 LILRA6 LILRB1 LILRB2 LILRB4 LILRB5 LIPF LMNB1 LMNB2 LMOD1 LONP1 LPA LPCAT2 LPL LPO LRCH4 LRG1 LRIG1 LRIG3 LRP1 LRP11 LRPAP1 LRRC25 LRRC37A2 LRRC38 LRRFIP1 LRRN1 LRTM2 LSP1 LTA LTA4H LTB LTBP2 LTBP3 LTBR LUZP2 LXN LY6D LY75 LY9 LY96 LYAR LYPD3 LYPD8 LYSMD3 LYVE1 LYZL2 LZTFL1 M6PR MAD1L1 MAMDC2 MAMDC4 MAN1A2 MAN2B2 MANF MANSC4 MAP2 MAP2K1 MAP2K6 MAP4K5 MAPK13 MAPK9 MAPKAPK2 MARCO MASP1 MATN2 MATN3 MAVS MAX MB MBL2 MCAM MCEE MCEMP1 MCFD2 MDGA1 MDH1 MDK MECR MEGF10 MEGF11 MEGF9 MELTF MEP1A MEP1B MEPE MERTK MET METAP1D MFAP4 MFAP5 MFGE8 MGLL MGMT MIA MICALL2 MIF MILR1 MINDY1 MINK1 MITD1 MLN MME MMP1 MMP10 MMP12 MMP13 MMP3 MMP7 MMP8 MMP9 MMUT MOCS2 MOG MPHOSPH8 MPI MPO MRC1 MRI1 MSLN MSMB MSR1 MSRA MST1 MSTN MTHFD2 MTHFSD MTIF3 MTR MTSS1 MTSS2 MTUS1 MUC13 MUC16 MUC2 MVK MXRA8 MYBPC2 MYDGF MYO9B MYOC MYOM2 MYOM3 MZB1 NAA80 NAAA NADK NAGA NAGK NAGPA NAP1L4 NAPRT NBL1 NBN NCAM1 NCAM2 NCAN NCF2 NCR1 NCR3LG1 NCS1 NECTIN2 NECTIN4 NELL1 NELL2 NEO1 NEXN NFASC NFATC1 NFE2 NFKB1 NFKBIE NFU1 NGRN NHERF1 NHERF2 NHLRC3 NID1 NID2 NINJ1 NIT1 NIT2 NME3 NMI NMNAT1 NOMO1 NOS1 NOS2 NOS3 NOTCH1 NOTCH2 NOTCH3 NPC2 NPDC1 NPHS1 NPL NPPB NPPC NPTX1 NPTX2 NPTXR NPY NRCAM NRP1 NRP2 NRTN NSFL1C NT5C NT5C3A NT5E NTF3 NTRK2 NTRK3 NUB1 NUCB2 NUDT15 NUDT16 NUDT2 NUDT5 NUMB NXPH3 OBP2B OCLN ODAM OGA OGFR OGN OLFM4 OLR1 OMD OMG OMP OPLAH OPTC ORM1 OSCAR OSM OSMR OSTN OTOA OTUD7B OXCT1 OXT P4HB PACS2 PADI2 PADI4 PAEP PAFAH2 PAG1 PALM PALM2AKAP2 PAM PAMR1 PAPPA PARD3 PARK7 PARP1 PAXX PBLD PCBD1 PCBP2 PCDH1 PCDH12 PCDH17 PCDH7 PCDH9 PCDHB15 PCOLCE PCSK7 PCSK9 PDCD1 PDCD1LG2 PDCD5 PDCD6 PDE5A PDGFA PDGFC PDGFRA PDGFRB PDIA4 PDIA5 PDLIM7 PDZD2 PEAR1 PEBP1 PECR PENK PEPD PER3 PF4 PFKFB2 PGA4 PGD PGF PGLYRP1 PGLYRP2 PGLYRP4 PHACTR2 PHLDB1 PHYKPL PI16 PI3 PIBF1 PIGR PIK3AP1 PIK3IP1 PILRA PILRB PINLYP PKD1 PKD2 PKLR PKN3 PLA2G10 PLA2G15 PLA2G1B PLA2G2A PLA2G4A PLA2G7 PLAT PLAU PLAUR PLB1 PLCB2 PLEKHO1 PLG PLIN3 PLPBP PLSCR3 PLTP PLXDC1 PLXDC2 PLXNA4 PLXNB2 PM20D1 PMM2 PMVK PNLIPRP1 PNLIPRP2 PNMA1 PODXL PODXL2 POMC PON1 PON2 PON3 POSTN PPCDC PPIE PPL PPM1F PPME1 PPP1R14A PPP1R14D PPP2R5A PRAP1 PRCP PRDX1 PRDX2 PRDX3 PRDX5 PRDX6 PRELP PRG2 PRG3 PRKAB1 PRKAR2A PRKD2 PRKG1 PRND PROC PROCR PROK1 PROS1 PRR4 PRRT3 PRSS2 PRSS22 PRSS27 PRSS53 PRSS8 PRTG PRTN3 PSAP PSAPL1 PSCA PSG1 PSMD9 PSME1 PSME2 PSMG3 PSMG4 PSRC1 PSTPIP2 PTGDS PTGES2 PTGR1 PTH1R PTK7 PTN PTPRB PTPRC PTPRF PTPRH PTPRK PTPRM PTPRN2 PTPRR PTPRS PTPRZ1 PTS PTX3 PVALB PVR PXDNL PXN PYDC1 PYY PZP QDPR QPCT QSOX1 RAB11FIP3 RAB2B RAB44 RAB6A RABEP1 RABEPK RABGAP1L RAD23B RALB RALY RANBP1 RAPGEF2 RARRES1 RARRES2 RASSF2 RBKS RBM17 RBP1 RBP2 RBP5 RBP7 RBPMS2 RECK REEP4 REG1A REG1B REG3A REG3G REG4 RELT REN RET RETN RGMA RGMB RHOC RIDA RIGI RILP RILPL2 RLN2 RNASE1 RNASE10 RNASE3 RNASE4 RNASE6 RNASEH2A RNASET2 RNF149 RNF43 ROBO1 ROBO2 ROBO4 ROR1 RPA2 RPE RPL14 RRM2 RRM2B RSPO1 RSPO3 RTBDN RTN4IP1 RTN4R RWDD1 S100A11 S100A12 S100A13 S100A14 S100A16 S100A3 S100A4 S100P SAA4 SAMD9L SAT2 SAXO6 SBSN SCAMP3 SCARA5 SCARB2 SCARF1 SCARF2 SCG2 SCG3 SCGB1A1 SCGB3A1 SCGB3A2 SCGN SCLY SCN4B SCPEP1 SCRG1 SCRN1 SDC1 SDC4 SDCCAG8 SDHB SDK2 SEC31A SEL1L SELE SELENOP SELL SELP SELPLG SEMA3F SEMA4D SEMA6C SEMA7A SEPTIN8 SEPTIN9 SERPINA1 SERPINA11 SERPINA12 SERPINA3 SERPINA4 SERPINA5 SERPINA6 SERPINA9 SERPINB1 SERPINB5 SERPINB6 SERPINB8 SERPINB9 SERPINC1 SERPIND1 SERPINE1 SERPINE2 SERPINF1 SERPINF2 SERPING1 SERPINH1 SERPINI1 SERPINI2 SESTD1 SETMAR SEZ6 SEZ6L SEZ6L2 SF3B4 SFRP1 SFRP4 SFTPA1 SFTPA2 SFTPD SGSH SH2B3 SH3BP1 SH3GLB2 SHBG SHH SHISA5 SHMT1 SHPK SIAE SIGLEC1 SIGLEC10 SIGLEC5 SIGLEC6 SIGLEC7 SIGLEC8 SIGLEC9 SIL1 SIRPA SIRPB1 SIRT2 SKAP1 SLA2 SLAMF1 SLAMF6 SLAMF7 SLAMF8 SLC16A1 SLC27A4 SLC39A14 SLC39A5 SLC4A1 SLIT2 SLITRK1 SLITRK6 SLMAP SLURP1 SMAD3 SMARCA2 SMOC1 SMOC2 SMPD1 SMPD3 SMPDL3A SNAP25 SNAP29 SNCA SNCG SNED1 SNX15 SNX18 SNX2 SNX9 SOD1 SOD2 SOD3 SORBS1 SORCS2 SORD SORT1 SOST SPAG1 SPARC SPARCL1 SPESP1 SPINK1 SPINK2 SPINK4 SPINK5 SPINK6 SPINK8 SPINT1 SPINT2 SPINT3 SPOCK1 SPON1 SPON2 SPP1 SPRED2 SPRR3 SPRY2 SPTLC1 SRP14 SSC4D SSC5D SSNA1 ST13 ST3GAL1 ST6GAL1 STAB2 STAMBP STAT2 STC1 STC2 STK4 STX16 STX7 STX8 STXBP1 SUGP1 SULT1A1 SULT2A1 SUMF1 SUMF2 SUOX SUSD1 SUSD2 SUSD4 SUSD5 SV2A SWAP70 TAB2 TACC3 TACSTD2 TAFA5 TALDO1 TANK TARBP2 TBC1D17 TBC1D23 TBCA TBCB TBCC TCL1A TCN1 TCN2 TCOF1 TCTN3 TDP1 TDRKH TEF TEK TEX101 TF TFF1 TFF2 TFF3 TFPI TFPI2 TFRC TG TGFA TGFB1 TGFB2 TGFBI TGFBR1 TGFBR2 TGFBR3 TGM2 TGOLN2 THBD THBS2 THBS4 THOP1 THPO THSD1 THTPA THY1 TIE1 TIGAR TIGIT TIMD4 TIMM10 TIMP2 TIMP3 TIMP4 TINAGL1 TIPE2 TJAP1 TK1 TLR1 TLR3 TLR4 TMED8 TMEM106A TMEM132A TMEM25 TMPRSS11D TMPRSS15 TMPRSS5 TMSB10 TNC TNF TNFAIP2 TNFAIP8 TNFRSF10A TNFRSF10B TNFRSF10C TNFRSF11A TNFRSF11B TNFRSF12A TNFRSF13B TNFRSF13C TNFRSF14 TNFRSF17 TNFRSF19 TNFRSF1A TNFRSF1B TNFRSF21 TNFRSF4 TNFRSF6B TNFRSF8 TNFRSF9 TNFSF10 TNFSF11 TNFSF12 TNFSF13 TNFSF13B TNFSF14 TNFSF8 TNN TNR TNXB TOP2B TOR1AIP1 TP53 TP53I3 TPK1 TPMT TPP1 TPPP3 TPR TPSAB1 TPSD1 TRAF2 TRDMT1 TREH TREM2 TREML2 TRIM21 TRIM25 TRIM40 TRIM5 TRIM58 TSC22D1 TSPAN1 TSPAN15 TSPAN8 TSPYL1 TST TTF2 TTR TXN TXNDC15 TXNDC5 TXNDC9 TXNRD1 TYMP TYRO3 TYRP1 UBAC1 UBE2L6 UBXN1 ULBP2 UMOD UNC5D UNG UPB1 UROD UROS USP28 USP8 UXS1 VAMP5 VAMP8 VASH1 VASN VAT1 VAV3 VCAM1 VCAN VCPKMT VEGFA VEGFB VEGFC VGF VIT VMO1 VNN1 VNN2 VPS4B VSIG10 VSIG10L VSIG2 VSIR VSNL1 VSTM1 VSTM2L VTCN1 VTI1A VWA1 VWC2 VWC2L VWF WARS1 WASF1 WASF3 WASHC3 WFDC1 WFDC12 WFDC2 WFIKKN1 WFIKKN2 WIF1 WNT9A WWP2 XCL1 XRCC4 YAP1 YES1 YJU2 YOD1 ZBP1 ZBTB16 ZBTB17 ZFYVE19 ZP3 ZPR1

Column: 12967_2024_5782_MOESM1_ESM.xlsx-TableS3-Unnamed_1
Genes (1781): A1BG AAMDC AARSD1 ABHD14B ABO ACAA1 ACADM ACADSB ACAN ACE ACHE ACOT13 ACOX1 ACP1 ACP5 ACP6 ACRBP ACRV1 ACTA2 ACVRL1 ACY1 ACY3 ACYP1 ADA ADA2 ADAM12 ADAM15 ADAM22 ADAM23 ADAM8 ADAM9 ADAMTS13 ADAMTS15 ADAMTS16 ADAMTS4 ADAMTS8 ADAMTSL2 ADAMTSL4 ADD1 ADGRB3 ADGRD1 ADGRE1 ADGRE2 ADGRE5 ADGRG1 ADH1B ADH4 ADIPOQ ADM AFAP1 AFM AFP AGER AGR2 AGRP AGT AGXT AHCY AHNAK AHNAK2 AHSG AHSP AIF1 AIF1L AKAP12 AKR1B1 AKR1C4 AKR7L ALCAM ALDH3A1 ALDH5A1 ALPP AMBN AMBP AMIGO2 AMN AMPD3 AMY2A AMY2B ANG ANGPT2 ANGPTL1 ANGPTL2 ANGPTL3 ANGPTL4 ANGPTL7 ANKMY2 ANPEP ANXA10 ANXA11 ANXA2 ANXA3 ANXA4 ANXA5 AOC1 AOC3 AP1G2 AP3B1 APBB1IP APCS APOA1 APOA2 APOA4 APOBR APOC1 APOD APOE APOF APOH APOL1 APOM APP APPL2 ARB2A AREG ARFIP1 ARG1 ARG2 ARHGAP25 ARHGEF10 ARHGEF5 ARL2BP ARSA ARSB ART3 ART5 ASAH1 ASAH2 ASGR1 ASGR2 ASPN ASRGL1 ATOX1 ATP5IF1 ATP6V1G2 ATRAID ATRN ATXN10 ATXN2L ATXN3 AXL B3GNT7 B4GALT1 B4GAT1 BACC1 BAG3 BANK1 BCAM BCAN BCAT1 BCHE BCL2 BCL2L15 BCR BDNF BGLAP BIN2 BIRC2 BLMH BLNK BLVRB BMP10 BMP6 BMPER BOC BOLA1 BPIFA2 BPIFB1 BPIFB2 BRSK2 BST1 BST2 BTC BTD BTN1A1 BTN2A1 BTN3A2 C1QA C1QL2 C1QTNF1 C1QTNF5 C1QTNF9 C1R C1RL C1S C1orf116 C1orf56 C2 C2CD2L C2orf69 C3 C4BPB C5 C6orf58 C7 C8B C9 CA1 CA12 CA13 CA14 CA2 CA3 CA4 CA5A CA6 CA9 CACNB3 CACYBP CALB1 CALCA CALCB CALCOCO1 CALCOCO2 CAMKK1 CAPG CAPN3 CAPS CARHSP1 CASP1 CASP10 CASP3 CASP7 CASP8 CASP9 CAT CBLIF CBLN4 CBS CCDC50 CCDC80 CCER2 CCL11 CCL13 CCL14 CCL15 CCL16 CCL17 CCL18 CCL20 CCL21 CCL22 CCL23 CCL24 CCL25 CCL26 CCL27 CCL28 CCL3 CCL4 CCL5 CCL7 CCL8 CCN1 CCN2 CCN3 CCN4 CCN5 CCS CD101 CD109 CD14 CD163 CD164 CD164L2 CD177 CD1C CD200 CD200R1 CD207 CD209 CD22 CD226 CD244 CD248 CD27 CD274 CD276 CD28 CD2AP CD300A CD300C CD300E CD300LF CD300LG CD302 CD33 CD34 CD36 CD38 CD4 CD40 CD46 CD48 CD5 CD55 CD58 CD59 CD5L CD6 CD69 CD7 CD70 CD72 CD79B CD80 CD83 CD84 CD86 CD8A CDA CDC27 CDCP1 CDH15 CDH17 CDH2 CDH23 CDH3 CDH5 CDH6 CDHR1 CDHR2 CDHR5 CDKN1A CDNF CDON CDSN CEACAM1 CEACAM16 CEACAM19 CEACAM20 CEACAM21 CEACAM5 CEACAM6 CEACAM8 CELA2A CELA3A CELSR2 CEMIP2 CEP112 CEP170 CEP20 CEP43 CEP85 CERT1 CES1 CES2 CES3 CETN3 CFB CFH CFHR2 CFHR4 CFHR5 CFI CGA CGREF1 CHAC2 CHAD CHCHD10 CHCHD6 CHGA CHGB CHI3L1 CHIT1 CHL1 CHLSN CHMP1A CHRDL2 CIAPIN1 CILP CIT CKAP4 CLEC10A CLEC11A CLEC12A CLEC14A CLEC1A CLEC1B CLEC3B CLEC4A CLEC4C CLEC4D CLEC4G CLEC4M CLEC5A CLEC6A CLEC7A CLGN CLIC5 CLIP2 CLMP CLPS CLSTN2 CLSTN3 CLU CLUL1 CMC1 CNDP1 CNP CNPY4 CNTN1 CNTN2 CNTN3 CNTN4 CNTN5 CNTNAP2 COCH COL15A1 COL18A1 COL1A1 COL24A1 COL28A1 COL2A1 COL3A1 COL4A1 COL5A1 COL6A3 COL9A1 COLEC12 COMMD1 COMP COMT COQ7 CPA1 CPA2 CPA4 CPB1 CPB2 CPE CPM CPOX CPPED1 CPQ CPVL CPXM1 CPXM2 CR1 CR2 CRACR2A CREG1 CRELD1 CRELD2 CRH CRHBP CRIM1 CRIPTO CRISP2 CRISP3 CRNN CRTAC1 CRTAM CRYBB1 CRYBB2 CRYGD CRYM CRYZL1 CSF1 CSF1R CSF2 CSF2RB CSF3 CSF3R CSPG4 CST1 CST3 CST5 CST6 CST7 CSTB CTBS CTHRC1 CTRB1 CTRC CTRL CTSB CTSC CTSD CTSE CTSF CTSH CTSL CTSO CTSS CTSV CTSZ CWC15 CX3CL1 CXADR CXCL1 CXCL10 CXCL11 CXCL12 CXCL13 CXCL14 CXCL16 CXCL17 CXCL5 CXCL6 CXCL8 CXCL9 CYB5R2 CYTL1 DAPK2 DAPP1 DBH DBI DBNL DCBLD2 DCC DCTD DCTPP1 DCXR DDAH1 DDC DDHD2 DDI2 DDR1 DDT DECR1 DFFA DHRS4L2 DKK1 DKK3 DKK4 DKKL1 DLK1 DLL1 DNAJA4 DNAJB1 DNAJB14 DNAJB6 DNAJC21 DNAJC6 DNER DNM1 DNMBP DNPEP DNPH1 DOK2 DPEP1 DPEP2 DPP10 DPP4 DPP6 DPT DPY30 DRAXIN DRC8 DSC2 DSCAM DSG2 DSG3 DSG4 DTD1 DTNB DTX3 DTYMK DUSP29 DXO DYNLT1 EBAG9 ECE1 ECHDC3 ECHS1 ECI2 ECM1 EDAR EDDM3B EDF1 EDIL3 EDN1 EFCAB14 EFEMP1 EFHD1 EFNA1 EFNA4 EGF EGFLAM EGFR EGLN1 EHBP1 EHD3 EIF2AK2 EIF2AK3 EIF4G3 ELAC1 ELN ELOA ENAH ENDOU ENG ENO2 ENO3 ENPEP ENPP2 ENPP5 ENPP6 ENPP7 ENSA ENTPD2 ENTPD5 ENTPD6 ENTR1 EPHA1 EPHA2 EPHA4 EPHB4 EPHB6 EPHX2 EPO EPPK1 EPS8L2 ERBB2 ERBB3 ERBB4 ERC2 EREG ERI1 ERMAP ERN1 ERP44 ESAM ESM1 ESYT2 EVI5 EXTL1 EZR F10 F11 F11R F12 F13B F2 F2R F3 F7 FABP1 FABP2 FABP3 FABP5 FABP6 FABP9 FADD FAM13A FAM171B FAM20A FAM3B FAM3C FAM3D FAP FAS FBLN2 FBN2 FBP1 FCAMR FCAR FCER1A FCER2 FCGR2A FCGR2B FCGR3B FCN1 FCN2 FCRL1 FCRL2 FCRL3 FCRL5 FCRL6 FCRLB FES FETUB FGA FGF2 FGF21 FGF23 FGF5 FGFBP1 FGFBP2 FGFBP3 FGFR2 FGFR4 FGL1 FGR FHIT FIS1 FKBP1B FKBP5 FKBPL FLRT2 FLT3 FLT4 FN1 FNDC1 FOLH1 FOLR1 FOLR2 FOLR3 FOXJ3 FOXO1 FRZB FSHB FST FSTL1 FTCD FUCA1 FURIN FUT8 FXN FXYD5 GAL GALNT10 GALNT2 GALNT3 GALNT5 GALNT7 GART GAS6 GASK1A GBP1 GBP2 GBP4 GC GCHFR GCNT1 GDF15 GDNF GFAP GFRA1 GFRA2 GFRAL GGACT GGCT GGH GGT1 GGT5 GHR GHRL GIMAP7 GIMAP8 GIPC2 GIT1 GLB1 GLO1 GLRX GLRX5 GLT8D2 GM2A GMPR GMPR2 GNLY GNPDA1 GNPDA2 GOLGA3 GOT1 GP1BA GP2 GP5 GP6 GPA33 GPC1 GPC5 GPHA2 GPIHBP1 GPNMB GPR15LG GPR37 GPRC5C GRAP2 GRHPR GRIK2 GRK5 GRN GRP GSN GSR GSTA1 GSTA3 GSTM4 GSTP1 GSTT2B GUCA2A GUSB GZMA GZMB GZMH HAVCR1 HAVCR2 HBEGF HBQ1 HBZ HCLS1 HDDC2 HDGF HEBP1 HEG1 HEXIM1 HGF HGFAC HIP1 HIP1R HLA-A HLA-DRA HLA-E HMBS HMCN2 HMOX1 HMOX2 HNMT HPCAL1 HPGDS HPSE HRC HRG HS1BP3 HS3ST3B1 HS6ST1 HSBP1 HSD17B14 HSDL2 HSPA1A HSPA2 HSPB1 HSPG2 HYAL1 HYOU1 ICAM1 ICAM2 ICAM3 ICAM4 ICAM5 ICOSLG IDI2 IDO1 IDUA IFI30 IFNAR1 IFNG IFNGR1 IFNGR2 IFNL1 IFNLR1 IGDCC4 IGF1R IGF2R IGFBP1 IGFBP3 IGFBP6 IGFBP7 IGFBPL1 IGHMBP2 IGSF21 IGSF3 IGSF8 IGSF9 IL10 IL10RA IL10RB IL12B IL12RB1 IL15RA IL16 IL17D IL17F IL17RA IL17RB IL18 IL18BP IL18R1 IL19 IL1R1 IL1R2 IL1RAP IL1RN IL20RA IL20RB IL22 IL22RA1 IL2RA IL31RA IL32 IL33R IL34 IL36A IL36G IL36R IL4R IL5RA IL6R IL6ST IL7 IL7R IMMT IMPA1 INHBB INHBC INPP1 INPP5D INSL4 INSL5 IPCEF1 IQGAP2 ISLR2 ISM1 IST1 ITGA11 ITGA2 ITGA5 ITGA6 ITGAL ITGAM ITGAV ITGB2 ITGB5 ITGB6 ITGB7 ITGBL1 ITIH1 ITIH3 ITIH4 ITIH5 ITPA JAM2 JAM3 KAZALD1 KDR KEL KHK KIAA0319 KIF1C KIFBP KIR2DL2 KIR2DL3 KIR2DS4 KIR3DL1 KIR3DL2 KIRREL2 KIT KITLG KLB KLK1 KLK10 KLK11 KLK12 KLK13 KLK14 KLK15 KLK3 KLK4 KLK6 KLK7 KLK8 KLKB1 KLRB1 KLRD1 KLRF1 KLRK1 KRT18 KRT19 KRT5 KYAT1 KYNU LACRT LACTB2 LAG3 LAIR1 LAIR2 LAMA4 LAMB1 LAMP1 LAMP3 LATS1 LAYN LBP LCAT LCP1 LDLR LECT2 LEFTY2 LEPR LGALS1 LGALS3 LGALS3BP LGALS4 LGALS8 LGALS9 LGMN LHPP LIFR LILRA2 LILRA3 LILRA5 LILRA6 LILRB1 LILRB2 LILRB4 LILRB5 LIPF LMNB1 LMOD1 LONP1 LPA LPCAT2 LPL LPO LRG1 LRIG1 LRP11 LRPAP1 LRRC25 LRRC37A2 LRRC38 LRRFIP1 LRRN1 LRTM2 LSP1 LTA LTA4H LTB LTBP2 LTBP3 LTBR LUZP2 LXN LY6D LY75 LY9 LY96 LYAR LYPD3 LYPD8 LYVE1 LYZL2 LZTFL1 M6PR MAD1L1 MAMDC2 MAN1A2 MAN2B2 MANF MANSC4 MAP2 MAP2K1 MAP2K6 MAP4K5 MAPK9 MAPKAPK2 MARCO MASP1 MATN2 MATN3 MAVS MAX MB MBL2 MCAM MCEE MCEMP1 MCFD2 MDGA1 MDH1 MDK MECR MEGF10 MEGF11 MEGF9 MELTF MEP1A MEP1B MEPE MERTK MET MFAP4 MFAP5 MFGE8 MGLL MGMT MIA MIF MILR1 MINDY1 MITD1 MLN MME MMP1 MMP10 MMP12 MMP13 MMP3 MMP7 MMP8 MMP9 MMUT MOCS2 MOG MPHOSPH8 MPI MPO MRC1 MRI1 MSMB MSR1 MSRA MST1 MTHFD2 MTHFSD MTSS1 MTUS1 MUC13 MUC16 MUC2 MYBPC2 MYOC MYOM2 MZB1 NAA80 NAAA NADK NAGA NAGK NAGPA NAP1L4 NAPRT NBL1 NBN NCAM1 NCAM2 NCAN NCF2 NCR1 NCR3LG1 NCS1 NECTIN2 NECTIN4 NELL1 NELL2 NEO1 NEXN NFASC NFE2 NFKB1 NFKBIE NFU1 NHERF1 NHLRC3 NID1 NID2 NINJ1 NIT1 NIT2 NME3 NMI NMNAT1 NOMO1 NOS1 NOS2 NOTCH2 NOTCH3 NPC2 NPHS1 NPL NPPB NPPC NPTX1 NPTX2 NPTXR NPY NRCAM NRP1 NRP2 NSFL1C NT5C NT5C3A NT5E NTF3 NTRK2 NTRK3 NUB1 NUCB2 NUDT16 NUDT2 NUDT5 NUMB NXPH3 OBP2B OCLN ODAM OGA OGN OLFM4 OLR1 OMD OMG OMP OPLAH OPTC ORM1 OSCAR OSMR OSTN OTOA OXT P4HB PACS2 PADI2 PADI4 PAEP PAFAH2 PAG1 PALM2AKAP2 PAM PAMR1 PAPPA PARD3 PARK7 PARP1 PAXX PBLD PCBD1 PCBP2 PCDH1 PCDH12 PCDH17 PCDH7 PCDH9 PCDHB15 PCOLCE PCSK7 PCSK9 PDCD1 PDCD1LG2 PDCD5 PDCD6 PDE5A PDGFC PDGFRA PDGFRB PDIA3 PDIA4 PDIA5 PDZD2 PEAR1 PEBP1 PECR PENK PEPD PER3 PF4 PFKFB2 PGA4 PGD PGF PGLYRP1 PGLYRP2 PGLYRP4 PHACTR2 PHYKPL PI16 PI3 PIGR PIK3AP1 PIK3IP1 PILRA PILRB PINLYP PKD1 PKD2 PKLR PKN3 PLA2G10 PLA2G15 PLA2G2A PLA2G7 PLAT PLAU PLAUR PLB1 PLCB2 PLEKHO1 PLG PLPBP PLSCR3 PLTP PLXDC1 PLXDC2 PLXNB2 PM20D1 PMM2 PMVK PNLIPRP1 PNLIPRP2 PNMA1 PODXL PODXL2 POMC PON1 PON2 PON3 POSTN PPBP PPCDC PPIE PPL PPM1F PPME1 PPP1R14A PRAP1 PRCP PRDX1 PRDX2 PRDX5 PRDX6 PRELP PRG2 PRG3 PRKAB1 PRKAR2A PRKG1 PRND PROC PROCR PROK1 PROS1 PRR4 PRRT3 PRSS2 PRSS22 PRSS27 PRSS53 PRSS8 PRTG PSAP PSAPL1 PSCA PSG1 PSMD9 PSME1 PSME2 PSMG4 PSRC1 PSTPIP2 PTGR1 PTH1R PTK7 PTN PTPRB PTPRC PTPRF PTPRH PTPRK PTPRM PTPRN2 PTPRR PTPRS PTPRZ1 PTS PTX3 PVALB PVR PXDNL PXN PYDC1 PYY PZP QDPR QPCT QSOX1 RAB2B RAB44 RAB6A RABEP1 RABEPK RABGAP1L RALY RAPGEF2 RARRES1 RARRES2 RASSF2 RBKS RBM17 RBP5 RBP7 RECK REEP4 REG1A REG1B REG3A REG3G REG4 RELT REN RET RETN RGMA RGMB RHOC RIDA RIGI RILPL2 RLN2 RNASE1 RNASE10 RNASE3 RNASE4 RNASE6 RNASEH2A RNASET2 RNF149 RNF43 ROBO1 ROBO2 ROBO4 ROR1 RPA2 RPL14 RRM2B RSPO1 RSPO3 RTBDN RTN4IP1 RTN4R RWDD1 S100A11 S100A12 S100A13 S100A14 S100A16 S100A3 S100A4 S100P SAA4 SAMD9L SAT2 SAXO6 SBSN SCAMP3 SCARA5 SCARB2 SCARF1 SCARF2 SCG2 SCG3 SCGB1A1 SCGB3A1 SCGB3A2 SCGN SCLY SCN4B SCP2 SCPEP1 SCRG1 SCRN1 SDC1 SDC4 SDCCAG8 SDHB SDK2 SEL1L SELE SELENOP SELL SELP SELPLG SEMA3F SEMA4D SEMA7A SEPTIN8 SEPTIN9 SERPINA1 SERPINA11 SERPINA12 SERPINA3 SERPINA4 SERPINA5 SERPINA6 SERPINA9 SERPINB1 SERPINB6 SERPINB8 SERPINB9 SERPINC1 SERPIND1 SERPINE1 SERPINE2 SERPINF1 SERPINF2 SERPING1 SERPINH1 SERPINI1 SERPINI2 SETMAR SEZ6 SEZ6L SEZ6L2 SFRP1 SFRP4 SFTPA1 SFTPA2 SFTPD SGSH SH3BP1 SH3GLB2 SHBG SHH SHISA5 SHMT1 SHPK SIAE SIGLEC1 SIGLEC10 SIGLEC5 SIGLEC6 SIGLEC7 SIGLEC8 SIGLEC9 SIL1 SIRPA SIRPB1 SIRT2 SLA2 SLAMF1 SLAMF6 SLAMF7 SLAMF8 SLC27A4 SLC39A14 SLC39A5 SLC4A1 SLIT2 SLITRK1 SLITRK6 SLMAP SLURP1 SMAD3 SMOC1 SMOC2 SMPD1 SMPD3 SMPDL3A SNAP25 SNAP29 SNCA SNCG SNED1 SNX15 SNX18 SNX2 SNX9 SOD2 SOD3 SORBS1 SORCS2 SORD SORT1 SOST SPAG1 SPARC SPARCL1 SPESP1 SPINK1 SPINK2 SPINK4 SPINK5 SPINK6 SPINK8 SPINT1 SPINT2 SPINT3 SPOCK1 SPON1 SPON2 SPP1 SPRR3 SPRY2 SPTLC1 SSC4D SSC5D ST13 ST3GAL1 ST6GAL1 STAB2 STAMBP STAT2 STC1 STC2 STK4 STX7 STX8 SUGP1 SULT1A1 SULT2A1 SUMF1 SUMF2 SUOX SUSD1 SUSD2 SUSD4 SUSD5 SV2A SWAP70 TACC3 TACSTD2 TAFA5 TANK TARBP2 TBC1D17 TBC1D23 TBCA TBCB TBCC TCL1A TCN1 TCN2 TCTN3 TDP1 TDRKH TEF TEK TEX101 TF TFF1 TFF2 TFF3 TFPI TFPI2 TFRC TG TGFB1 TGFB2 TGFBI TGFBR2 TGFBR3 TGM2 TGOLN2 THBD THBS2 THBS4 THPO THSD1 THTPA THY1 TIE1 TIGAR TIGIT TIMD4 TIMM10 TIMP2 TIMP3 TIMP4 TINAGL1 TIPE2 TJAP1 TLR1 TLR3 TLR4 TMED8 TMEM106A TMEM132A TMEM25 TMPRSS11D TMPRSS15 TMPRSS5 TNC TNF TNFAIP2 TNFAIP8 TNFRSF10A TNFRSF10B TNFRSF10C TNFRSF11A TNFRSF11B TNFRSF13B TNFRSF13C TNFRSF14 TNFRSF17 TNFRSF19 TNFRSF1B TNFRSF21 TNFRSF6B TNFRSF8 TNFRSF9 TNFSF10 TNFSF11 TNFSF12 TNFSF13 TNFSF13B TNFSF14 TNFSF8 TNN TNR TNXB TOR1AIP1 TP53 TP53I3 TPK1 TPMT TPP1 TPPP3 TPSAB1 TPSD1 TRDMT1 TREH TREM2 TREML2 TRIM21 TRIM25 TRIM40 TRIM5 TRIM58 TSC22D1 TSPAN1 TSPAN8 TSPYL1 TST TTF2 TTR TXNDC15 TXNDC5 TXNDC9 TYMP TYRO3 TYRP1 UBE2L6 ULBP2 UMOD UPB1 UROD UROS USP28 USP8 UXS1 VAMP5 VAMP8 VASH1 VASN VAT1 VAV3 VCAM1 VCAN VCPKMT VEGFA VEGFB VEGFC VGF VIT VMO1 VNN1 VNN2 VPS4B VSIG10 VSIG10L VSIG2 VSIR VSNL1 VSTM1 VSTM2L VTCN1 VWC2 VWC2L VWF WARS1 WASF1 WASF3 WASHC3 WFDC1 WFDC12 WFDC2 WFIKKN2 WIF1 WNT9A WWP2 XCL1 XRCC4 YJU2 YOD1 ZBP1 ZBTB16 ZBTB17 ZFYVE19 ZP3 ZPR1

Column: 12967_2024_5782_MOESM1_ESM.xlsx-TableS4-Unnamed_1; 12967_2024_5782_MOESM1_ESM.xlsx-TableS11-Unnamed_1
Genes (74): AAMDC ACP6 ADAM15 AMY2B APOE ARFIP1 BCHE BTN2A1 CA1 CAPG CASP8 CCL15 CD6 CD7 CEACAM1 CEMIP2 CHRDL2 CLEC12A CLPS CRNN CST1 DCBLD2 DNER DOK2 DTX3 F11 F13B FCAMR FCGR2A FCRLB FUT8 GFRAL GGACT GIPC2 GSTP1 GZMB HDGF IL12B IL1RAP IL4R IL6R ITGA2 ITGAM KIR3DL1 LILRA6 LRRN1 LTB MAP4K5 MARCO MAX MBL2 MEGF9 NAGK NAPRT NCR3LG1 PCDH12 PIK3IP1 PILRA PRSS53 PXN ROR1 SAT2 SCLY SEMA3F SERPINB8 SGSH SIRPB1 SMPDL3A SPINK6 TMEM25 TNC TPMT TSPAN8 ULBP2

Column: 12967_2024_5782_MOESM1_ESM.xlsx-TableS5-Unnamed_1
Genes (19): AAMDC ADAM15 BTN2A1 CST1 GSTP1 GZMB IL4R IL6R ITGAM LILRA6 LTB MAX PRSS53 ROR1 SAT2 SERPINB8 SGSH TMEM25 TSPAN8

Column: 12967_2024_5782_MOESM1_ESM.xlsx-TableS7-Table_S7_Identification_of_druggable_targets
Genes (15): BACC1 BTN2A1 CASP8 CD70 CEACAM16 DOK2 F11 GZMB IL4R ITGAM KLB LTB MAX SCLY TNFSF11

Column: 12967_2024_5782_MOESM1_ESM.xlsx-TableS12-Unnamed_1
Genes (67): AAMDC ACP6 ADAM15 AMY2B APOE ARFIP1 BCHE BTN2A1 CA1 CAPG CASP8 CCL15 CD6 CD7 CEACAM1 CEMIP2 CHRDL2 CLPS CST1 DCBLD2 DNER DOK2 DTX3 F11 F13B FCAMR FCGR2A FCRLB FUT8 GFRAL GGACT GIPC2 GSTP1 GZMB HDGF IL12B IL1RAP IL4R IL6R ITGAM KIR3DL1 LRRN1 MAP4K5 MARCO MAX MBL2 MEGF9 NAGK NAPRT NCR3LG1 PCDH12 PIK3IP1 PRSS53 PXN ROR1 SAT2 SCLY SEMA3F SERPINB8 SGSH SIRPB1 SMPDL3A SPINK6 TMEM25 TNC TSPAN8 ULBP2

Column: 12967_2024_5782_MOESM1_ESM.xlsx-TableS13-Unnamed_1
Genes (26): AAMDC ADAM15 APOE BTN2A1 CA1 CCL15 CEACAM1 CEMIP2 CLEC12A GSTP1 GZMB HDGF IL12B IL4R IL6R ITGAM LTB MAX PCDH12 PRSS53 PXN SAT2 SERPINB8 SGSH SIRPB1 TNC
